Gene lists read by software from the paper's tables and supplementary files (Rummagene). Names were converted to human gene symbols, whatever the organism studied; row order is not kept.

Genes (10): LAD1, ADAMTS8, TIMP1, ACAN, TENM3, BCAN, COL4A3, ITGB4, ADAMTS15, ITGA8
Column: fgene-14-1100560.nxml--Genes
Caption: determine the corresponding regression coefficients of each candidate in this BM-related risk gene signature (**Table 2**)  The 10 BMs-related gene list and coefficientACANADAMTS15ADAMTS8BCANCOL4A3ITGA8ITGB4LAD1TENM3TIMP1

Paper: PMC9946986
